Paper: PMC8662594
Source: Rummagene, which extracts columns of genes from supplementary tables. Genes are given as human symbols even where the study used another organism, and not in the table's order.

Column: msab273.nxml--Gene
Caption: Tri. pretiosum and T. remus specifically, that is, Tpre–Trem accelerated proteins (fig. 3H and **table 3**)  The 38 Accelerated Proteins Specifically in Trichogramma pretiosum and Telenomus remusUSP46UBE4BATX2LPAXBP1Mtf2RSRC2Cdh23PSMD10MFAP1GTF2E2GDLTOM1L2SKT36POLDIP2Rab3TSSK2MARK3Mkp3MARCHF6Fgfr1op2SlmapAsatorSS18L1UBL7NEURL4INHBBcdc14abSSFA2SLC2A1EIF2B1RABEP1SUFUBTG3Spred2BUN
Genes (22): BTG3 EIF2B1 GTF2E2 INHBB ITPRID2 MARCHF6 MARK3 MFAP1 NEURL4 PAXBP1 POLDIP2 PSMD10 RABEP1 RSRC2 SLC2A1 SS18L1 SUFU TOM1L2 TSSK2 UBE4B UBL7 USP46
